Paper: PMC9692918
Gene lists read by software from the paper's tables and supplementary files (Rummagene). Names were converted to human gene symbols, whatever the organism studied; row order is not kept.

Column: ijms-23-13921.nxml--Betweenness
Caption: with the cytoHubba tool based on six forms of topological properties (Figure 5 and **Table 2**)  Top 20 key genes of the GCK–osteoporosis PPI network identified through the Betweenness, BottleNeck, Degree, Closeness, MCC and EcCentricity method based on cytoHubba toolScorePIK3CAPIK3R1MMP9HCKSYKPTPN6IGF1RPIK3C2BMAP2K1STAT3MTORJAK2MMP1PIK3CDMMP3VEGFAKITPTPN1ANXA1GNRHR
Genes (20): MMP2 MAPK14 PTPN6 STAT3 MAP2K1 MMP9 KIT S1PR1 PLCG1 HDAC3 CCND1 MTOR EPHB4 IL2 VEGFA GRB2 PIK3R1 SRC PIK3CA JAK2

Column: ijms-23-13921.nxml--Degree
Genes (20): PTPN6 RARB VEGFA MAP2K1 PPARG S1PR1 EPHB4 STAT3 MMP9 MMP2 F10 PIK3R1 HDAC3 MTOR GRB2 JAK2 KIT KDR CHEK1 MAPK14

Column: ijms-23-13921.nxml--MCC
Genes (20): SYK PIK3CB HSP90AA1 VEGFA GRB2 PIK3CA PLCG1 STAT3 MAP2K1 MAPK14 MMP9 IL2 JAK1 KDR SRC HCK JAK2 S1PR1 PTPN6 PIK3R1

Column: ijms-23-13921.nxml--Unnamed_7
Genes (20): IL2 JAK1 STAT3 FGF2 KIT MAPK14 PIK3CA VEGFA KDR SRC PIK3CB PIK3R1 MAP2K1 JAK2 HCK PLCG1 HSP90AA1 SYK GRB2 PTPN6

Column: ijms-23-13921.nxml--Unnamed_9
Genes (20): KDR SRC PIK3R1 HCK EPHB4 STAT3 HSP90AA1 SYK JAK1 S1PR1 JAK2 PLCG1 MAP2K1 PIK3CA FGF2 VEGFA PIK3CD PIK3CB IL2 GRB2

Column: ijms-23-13921.nxml--Unnamed_11
Genes (20): VEGFA ANXA1 MTOR PIK3R1 PTPN6 SYK PIK3CA MMP9 PIK3C2B JAK2 MAP2K1 STAT3 MMP3 KIT IGF1R HCK PTPN1 PIK3CD MMP1 GNRHR
